Paper: PMC11848315
Source: Rummagene, which extracts columns of genes from supplementary tables. Genes are given as human symbols even where the study used another organism, and not in the table's order.

Column: pnas.2422631122.sapp.pdf-5-Unnamed_14
Genes (14): HLA-A GFPT2 NOC3L HIP1R HEXB POLR3F SALL2 PIBF1 PLPP1 MTA3 SELENOH IFRD1 IPO7 MYOM2

Column: pnas.2422631122.sapp.pdf-5-Unnamed_15
Genes (10): TPMT RTKN SLIRP TAP2 QPCTL UPP1 SORBS3 RAB6C PTPRK SLC30A1
